Paper: PMC11182408
Source: Rummagene, which extracts columns of genes from supplementary tables. Genes are given as human symbols even where the study used another organism, and not in the table's order.

Column: JHA2-5-462-s004.xlsx-ST3-SZ; JHA2-5-462-s004.xlsx-ST6-DEG_SZ_UP; JHA2-5-462-s009.csv--SZ; JHA2-5-462-s010.xlsx-deg_SZ_up-Gene_Symbol
Genes (165): A4GNT, ACP4, ACTRT3, ADAM21, ADAMTS9, ADM, ALDOB, ANGPTL4, ANKRD22, APOL4, ART1, ASB14, BAG3, C10orf105, C11orf91, C12orf56, C2CD4A, C9orf153, CAPN6, CCL1, CCNP, CDC20B, CDH16, CFHR3, CHI3L2, CHMP1B, CLEC5A, CP, CRB3, CRYAB, CWH43, CXCL8, CYP19A1, DLX4, DNAJB1, DNASE2B, DRD4, DYNLT2, ERCC6L, ERICH6B, FAM177B, FASLG, FBXW10B, FCGR1A, FCMR, FCN3, FERMT3, FFAR1, FOSL1, FXYD3, G0S2, GABRE, GJA3, GJC3, GLYAT, GP1BA, GPR171, GPR84, GSX1, HBE1, HILPDA, HPD, HRH4, HSPA6, HSPB1, IL1B, IL33R, IL6, KCNE4, KCNJ15, KLK3, KLRC1, LDHC, LDLRAD1, LENEP, LHCGR, LIF, LOX, MASP2, MDFIC, MEIG1, MEP1A, MEP1B, MIA, MMP21, MOGAT3, MUC15, MYH1, MYH6, NANOS2, NAT2, NCR3, NPB, NPC1L1, OIT3, OR13C3, OR14C36, OR2AT4, OR52B4, OR52E8, OR8D1, OTC, PAX9, PCLAF, PLA2G12B, PLAAT2, PLEKHG4B, PNLDC1, POTEA, PPBP, PPP1R15A, PRAME, PROKR1, PRPH, PRSS50, PTGER1, PTH2, PTPRC, PYY, RAB25, RAX2, RDM1, RFPL4B, RPL7, RRAD, RXFP2, SACK1C, SACK1E, SCT, SEPTIN4, SERPINA3, SERPINC1, SERPINH1, SERTM2, SFN, SIRPG, SIX3, SLC22A7, SLC26A5, SLC28A3, SLC51A, SLC6A3, SMIM21, SOCS3, SOX17, STC1, STEAP4, TCF23, TLR9, TMC4, TMEM82, TMEM95, TMPRSS9, TNFRSF12A, TNFSF14, TREX2, TSSK4, UBE2C, UCN2, UNC45B, WDR38, WDR87, YBX3, ZNG1A, ZSCAN5B

Column: JHA2-5-462-s004.xlsx-ST3-MM; JHA2-5-462-s004.xlsx-ST6-DEG_MM_UP; JHA2-5-462-s009.csv--MM; JHA2-5-462-s010.xlsx-deg_MM_up-gene_symbol
Genes (179): ADGRE5, ADM, ADNP2, ARID5A, ARPC5L, ATP10B, ATP5MK, ATP6V1F, B3GNT5, BST2, BTBD3, C1orf21, CCDC6, CCL3, CCNB1IP1, CD274, CDKN1A, CFAP68, CFL2, CIRBP, CKS2, CNTN5, COX4I1, COX5B, COX6B1, COX6C, COX7B, COX7C, COX8A, COXFA4, CPEB2, CSRNP1, CXCL8, CYP2J2, DBI, DDIT3, DDIT4, DDT, DDX21, DKK1, DUSP10, DUSP4, EDN1, EDNRB, EEF1D, EHD1, EHD4, EIF3K, EMC7, EMP1, EMP3, ERMN, ESRRG, FAM133A, FAM162A, FCRLA, FEM1C, G0S2, GABARAPL1, GADD45A, GADD45B, GAPDH, GBP2, GGH, GJB6, GNG5, GTF3C4, H1-2, H2AC6, H2BC12, H2BC21, H2BC5, HCAR3, HGF, HIGD2A, HINT1, HNRNPU, HOMER1, IER5, IFFO2, IFI27, IFI6, IFIT2, IFIT3, IFITM1, IGF1, IL1RN, IMPDH2, IRF1, ISCA1, JMY, KCNS3, KIT, KLF9, KPNA2, LAMP3, LAMP5, LDHA, LMNA, LSAMP, LSM5, MAGEC1, MAGI2, MAPK6, MGST3, MLLT11, MORC1, MRPL53, NAMPT, NCAM1, NDNF, NDUFB8, NEB, NFKBIA, NINJ1, NME2, PARP9, PELI1, PHLDA1, PIK3IP1, PIM3, PLAAT3, PNPLA8, PPP1R15A, PRR15, PSMB8, PTP4A3, RANBP6, RHOB, RIT1, RNF7, RPH3A, RPL22, RPL24, RPL30, RPL35, RPL35A, RPL38, RPLP0, RPLP2, RPS13, RPS15, RPS17, RPS19, RPS21, RPS28, RPS5, RRAGC, RSAD2, SAMSN1, SDE2, SDHD, SEC61B, SERPINI1, SGK1, SLC3A2, SLIRP, SNRPB, SOD2, SRA1, SULF2, SYT1, TAGLN2, TET2, TGFB2, TIPARP, TMA7, TMEM147, TMSB10, TNFAIP3, TOR3A, TRAT1, TREM1, TXN, UBA52, UBALD2, WNT5A, ZBTB43, ZNF711

Column: JHA2-5-462-s004.xlsx-ST7-gene_name; JHA2-5-462-s005.xlsx-QTL_input-gene_name
Genes (333): ABCB6, ABCB9, ACP2, ACTR5, ADAM22, ADGRB1, AGRP, AKT3, ALDOA, ALMS1, ANP32E, AP3B2, APOBEC3A, APOM, ARC, ARFGAP2, ARL14EP, ARL3, ARL6IP4, AS3MT, ATG13, ATP13A1, ATPAF2, ATXN7, B9D1, BAG5, BAG6, BAK1, BATF2, BORCS7, BRD2, BTN2A2, BTN3A1, BTN3A2, BTN3A3, BTNL2, BUB1B, C12orf76, C2orf69, C4A, CACNA1C, CACNA1I, CALHM2, CCDC39, CCT7, CD19, CD46, CDIP1, CDK2AP1, CEP170, CFB, CHRM4, CHRNA2, CILP2, CKAP5, CKB, CLCN3, CNOT1, COA8, CORO7, CPEB1, CRELD2, CROT, CSTPP1, CTCF, CUL3, CUTA, CYP17A1, CYP21A2, CYP2D6, CYP2D7, DCST2, DDHD2, DIRAS1, DNAJA3, DOC2A, DPYD, DRC3, DRD2, DRG2, DUS2, DYNC1I2, EGFL8, EHMT2, ELAC2, ELMO3, ELOVL7, ENDOG, EP300, EPN2, ERCC8, ERI1, FAM120AOS, FAM124B, FAM177A1, FAM216A, FAM53C, FANCL, FCGRT, FES, FHL5, FLOT1, FOXN2, FURIN, GALNT10, GALNT2, GBF1, GFOD2, GLYCTK, GMIP, GNL3, GOLGA6L10, GPN3, GTF2H3, H1-4, H2AC11, H2AC12, H2AC6, H2BC12, H2BC18, H2BC21, H2BC5, H3C10, H3C12, H3C13, H3C4, H4C11, H4C12, H4C8, H4C9, HAPLN4, HCN1, HFE, HLA-B, HLA-DMA, HLA-DMB, HLA-DQA1, HLA-DQB2, HLA-DRA, HLA-DRB1, HLA-DRB5, HMGN4, HMOX2, HSPA1L, HYI, IFT74, IGSF9B, IL20RB, IMMP2L, INO80E, IP6K3, IREB2, IRF3, ITFG2, ITIH4, KCNB1, KCNG2, KCTD13, KCTD18, KLC1, KMT5A, LCAT, LIMA1, LPAR2, LRP1, LRP4, LRRN3, LST1, LY6G5B, LY6G6C, MAD1L1, MADD, MAN2A2, MAP7D1, MAPK3, MARK3, MARS2, MAU2, MDK, MED19, MGAT3, MICB, MMP16, MOB4, MPHOSPH9, MRM2, MRPL33, MRPS21, MTRFR, MUSTN1, MYO15A, NAGA, NAT8, NEK1, NEK4, NEU1, NEURL1, NFKBIL1, NGEF, NLGN4X, NMB, NMRAL1, NRGN, NT5C2, NT5DC2, OGFOD2, OR2B8, PACSIN3, PAK6, PBRM1, PCCB, PCDHA10, PCDHA13, PCDHA2, PCDHA3, PCDHA4, PCDHA7, PCDHGC4, PCNX1, PEPD, PGBD1, PHETA2, PHF5A, PHF7, PITPNM2, PLA2G15, PLCL1, PLEKHO1, PLPP5, PMM1, PPM1M, PPP1R13B, PPP2R3C, PPP4C, PRMT7, PRORP, PRR12, PRRG2, PRRT1, PRSS16, PRSS51, PSD, PSG1, PSMA4, PSMB10, PSMC3, PSORS1C1, PTK6, PTN, RAI1, RANGAP1, RBBP5, REEP2, RERE, RFTN2, RNF112, RNF5, RORB, RPRD2, RPS17, RTN1, SDCCAG8, SEMA3G, SETD6, SF3B1, SFMBT1, SH3RF1, SIPA1L1, SKIC2, SLC17A4, SLC25A17, SLC39A7, SLC4A1AP, SLC68A1, SMDT1, SNX19, SPG7, SPIRE2, SPOUT1, SREBF1, SRPK2, ST13, STAT6, STIMATE, SUFU, SULT1A4, TAPBP, TARS2, TBC1D10B, TBX6, TCF20, THOC7, TM6SF2, TMEM219, TMOD4, TMTC1, TMX2, TNF, TNFAIP2, TOB2, TOM1L2, TRIM38, TRIM54, TRIM8, TSNARE1, TSNAXIP1, TTLL1, TYW5, VPS29, VPS37A, VSIG2, VWA7, WBP2NL, WDR55, WHR1, XRCC3, YPEL3, ZBED4, ZDHHC5, ZFP57, ZFYVE21, ZKSCAN3, ZKSCAN4, ZKSCAN8, ZNF165, ZNF184, ZNF318, ZSCAN12, ZSCAN16, ZSCAN2, ZSCAN23, ZSCAN31, ZSCAN9
